Paper: PMC11213570
Gene lists read by software from the paper's tables and supplementary files (Rummagene). Names were converted to human gene symbols, whatever the organism studied; row order is not kept.

Column: elife-85914-supp3.xlsx-Human_Gene_Sets-Gene_Symbol
Genes (809): ABCB10, ABLIM1, ACE2, ACLY, ACSL1, ADAM19, ADAP2, ADAR, ADGRE2, ADGRE3, ADM, AFF2, AFF3, AGT, AIF1, AIM2, AK3, AKAP10, AKR1C1, ALDH3B2, ALOX12, ALOX12B, ALOX5, AMPD3, ANKRD22, ANTXR2, ANXA4, ANXA8, APOBEC3B, APOBEC3F, APOBEC3G, APOC1, APOL3, AQP3, ARG1, ARID3A, ARSL, ASAP1, ATF3, ATF5, ATM, ATP13A1, B3GNT7, B4GALNT2, B4GALT5, B4GAT1, BAG1, BAK1, BARD1, BBC3, BCL11A, BCL11B, BCL2A1, BCL2L13, BCL7B, BEST3, BGN, BHLHE41, BHMT, BIRC3, BLNK, BLVRA, BLZF1, BMP4, BMX, BPI, BRCA1, BRCA2, BRD4, BST1, BST2, BTN3A1, BTN3A3, BUB1, C1QB, C1orf141, C2, C21orf91, C3AR1, C4A, C4B, C4BPA, C4BPB, C5, C6, C8A, C9, CA12, CACNA1A, CACNB4, CAD, CALD1, CAMK2A, CAMK4, CAPN2, CARD16, CASK, CASP1, CASP10, CASP5, CASP7, CBR1, CBR3, CCL13, CCL15, CCL20, CCL23, CCL3L1, CCL4, CCL7, CCL8, CCNA1, CCND2, CCR1, CCR5, CCR7, CCRL2, CD163, CD164, CD177, CD1B, CD1C, CD1D, CD1E, CD207, CD209, CD24, CD274, CD28, CD2AP, CD300LF, CD33, CD37, CD38, CD3D, CD3G, CD4, CD47, CD5, CD59, CD6, CD69, CD72, CD83, CD86, CDC42EP1, CDH3, CDK17, CDK4, CDKN1A, CDKN3, CDSN, CEMIP, CENPA, CENPE, CENPT, CFB, CFD, CFLAR, CFP, CH25H, CHI3L2, CHIT1, CHKA, CISH, CKB, CLEC10A, CLEC12A, CLEC12B, CLEC1A, CLEC4A, CLEC4C, CLEC4D, CLEC4E, CLEC4G, CLEC6A, CLEC7A, CLTRN, CNTN6, CNTRL, COL17A1, COL3A1, COX17, CPT1B, CR2, CRELD2, CRISP3, CSF2RA, CSF2RB, CSF3R, CST3, CST6, CSTA, CTNND2, CTSL, CTSS, CXCL1, CXCL10, CXCL11, CXCL2, CXCL3, CXCL8, CXCL9, CXCR2, CYBB, CYP19A1, CYP27B1, CYP2J2, DAB2, DDX60L, DEFA1, DEFA1B, DEFA3, DEFB1, DEFB103A, DEFB103B, DEFB106B, DEFB136, DEFB4A, DHFR, DLL1, DMXL1, DNMT1, DRAP1, DSC1, DSC2, DSG1, DSP, DST, DUSP5, DUSP7, DYNLT1, DYSF, E2F1, EBI3, ECE1, EDN1, EGFR, EGR1, EGR2, EIF2AK2, EIF2B1, EIF4ENIF1, ELF1, ELF4, ELL2, ENPP2, EPB41, ERCC4, EREG, ETAA1, ETV4, ETV6, EVPL, F12, F3, F8, FABP1, FAF1, FAM90A1, FAS, FASLG, FBLN1, FBXL2, FBXO6, FBXW2, FCER1A, FCER1G, FCER2, FCGR1A, FCGR2A, FCGR2C, FCMR, FER1L6, FGF1, FGF13, FGFBP1, FGL2, FKBP11, FLG, FLII, FLNA, FLT3, FMR1, FOXO1, FPR2, FRMPD1, FTL, FUT4, G0S2, GADD45B, GBP1, GBP2, GBP4, GBP5, GCH1, GCNT1, GIMAP2, GJA1, GJB2, GLB1, GLS, GLUL, GMIP, GMPR, GNA15, GP1BA, GPI, GPR161, GPR171, GRK3, GRN, GSTM5, GUK1, H2AC18, HBG2, HCAR3, HDX, HELZ2, HERC5, HERC6, HHEX, HK2, HLA-B, HLA-DOA, HLA-DRB5, HLA-F, HOMER2, HP, HS6ST1, HSP90AA1, HSPA1A, HSPA1L, HSPG2, HTRA1, ICAM1, IDO1, IFI16, IFI27, IFI30, IFI35, IFI44, IFI44L, IFI6, IFIT1, IFIT2, IFIT3, IFIT5, IFITM1, IFITM2, IFITM3, IFNG, IFNK, IFRD1, IGFBP7, IGL, IGSF6, IKBKE, IKBKG, IL12A, IL12B, IL12RB1, IL12RB2, IL15, IL15RA, IL16, IL17A, IL17F, IL17RA, IL17RC, IL18, IL18BP, IL18R1, IL1A, IL1B, IL1RN, IL21, IL21R, IL22RA1, IL23A, IL23R, IL2RG, IL6, IL7, INHBA, INPP5D, INPPL1, INSIG1, IRF1, IRF2, IRF4, IRF7, IRF8, IRF9, ISG15, ISG20, ITGA3, ITGA6, ITGAL, ITGAX, ITGB4, ITIH2, ITK, ITM2C, IVL, JAK2, JCHAIN, JUNB, JUP, KBTBD8, KCNA3, KCNB2, KCNMB1, KDELR2, KIAA0040, KIF20B, KITLG, KLF1, KLF2, KLF6, KLK11, KLK7, KLK8, KLRB1, KMO, KPNB1, KRT1, KRT14, KRT15, KRT16, KRT2, KRT5, KRT6A, KRT8, LAG3, LAMA3, LAMP3, LANCL1, LAP3, LBR, LCE2B, LEPR, LGALS12, LGALS2, LGALS3BP, LGALS4, LGALS7, LGALS9, LGMN, LHFPL2, LILRA1, LILRA2, LILRA4, LILRA5, LILRA6, LILRB2, LIMK2, LMNB1, LMO2, LTA, LTB4R, LY6E, LY86, LYN, LYVE1, LYZ, MAK, MALT1, MANF, MAP2K5, MAP3K4, MAP3K8, MARCKS, MASTL, MBNL1, MCL1, MED1, MEF2A, MEFV, MFHAS1, MGLL, MLF1, MMP13, MMP16, MMP19, MMP25, MMP8, MN1, MNDA, MPEG1, MRPS15, MS4A4A, MS4A6A, MS4A7, MSC, MSR1, MTF1, MX1, MX2, MYD88, MZB1, NAMPT, NAPSA, NBN, NCF1, NCOA2, NCOA7, NEBL, NEK4, NELL2, NET1, NFE2L3, NFKB1, NFKB2, NFKBIA, NFKBIZ, NIN, NKTR, NKX3-2, NLRC5, NLRP1, NLRP12, NLRP3, NMI, NOD2, NOTCH1, NOTCH3, NPTX1, NR3C1, NR4A3, NRP1, NUB1, NUPR1, NWD2, OAS1, OAS2, OAS3, OASL, OGFR, OLR1, OR1J2, OSBPL1A, OSCAR, OSM, P2RY13, PACSIN1, PALM2AKAP2, PARP14, PATJ, PAX5, PAX8, PCDH9, PDE4B, PDE4DIP, PDGFB, PDGFRL, PDIA4, PDPN, PDZK1IP1, PFKFB3, PFKP, PGGT1B, PIAS4, PILRA, PIM2, PKD2, PLA2G4C, PLA2G4E, PLA2G5, PLAAT2, PLAC8, PLAUR, PLEK, PLEKHA4, PLSCR1, PMAIP1, PML, PMS2, POLR2B, PPARGC1A, PPIF, PPL, PPP2R2A, PRAM1, PRDM8, PRDX2, PRDX4, PRKAG1, PRKD2, PRKRA, PRKX, PROX1, PRSS2, PRSS3, PRTN3, PSMB8, PSMB9, PTCH1, PTCRA, PTGER2, PTGES, PTGS2, RALB, RASGRP1, RASGRP3, RBBP6, RBCK1, RBM11, RBM43, RELB, RERE, RET, RETN, RGCC, RGS1, RGS6, RIN1, RIPK1, RIPK3, RIPOR2, RNF114, RNF122, RPGR, RPS6KA5, RPS9, RRBP1, RSAD2, RTP4, RUNX2, S100A12, S100A2, S100A8, S100A9, SAMD9, SAMD9L, SAT1, SCARB1, SCARB2, SDC4, SDF2L1, SDS, SECTM1, SELL, SEMA4A, SERPINB2, SERPINB3, SERPINB4, SERPINB5, SERPINB7, SERPIND1, SERPINE1, SERPINF1, SERPING1, SFN, SFRP1, SFT2D2, SFTPB, SGK1, SH3BP5, SIDT1, SIDT2, SIGLEC1, SIGLEC10, SIGLEC14, SIGLEC5, SIT1, SLAMF1, SLC11A1, SLC13A5, SLC15A3, SLC15A4, SLC16A12, SLC1A5, SLC25A28, SLC25A36, SLC28A3, SLC2A3, SLC30A4, SLFN5, SLITRK4, SLPI, SMO, SMPDL3B, SNX2, SOCS1, SOD2, SOS1, SP100, SP110, SP140, SP140L, SPATS2, SPI1, SPIB, SPINK5, SPRR1B, SPRY4, SPTA1, SPTLC2, SRRM2, SSB, SSPN, ST3GAL5, STAP1, STARD5, STAT1, STAT2, STAT4, STOML2, STX11, SUPT3H, SYN2, SYNPO2, TACSTD2, TAF15, TAF5L, TAGAP, TANK, TAP1, TAP2, TAPBP, TARBP1, TBX21, TBX3, TCF4, TCN2, TEK, TENM1, TENT5C, TESPA1, TFAP2A, TFDP2, TFF1, TGM1, THBD, THEMIS, THY1, TLR1, TLR2, TLR3, TLR7, TLR8, TMEM140, TMEM229B, TNF, TNFAIP2, TNFAIP3, TNFRSF11A, TNFRSF17, TNFSF10, TNFSF13B, TNK2, TOR1B, TP63, TRA2B, TRAF1, TRAF3, TRAF3IP2, TRANK1, TRAT1, TRD, TREM1, TREML4, TREX1, TRG, TRIM21, TRIM22, TRIM25, TRIM26, TRIM34, TRIM38, TRIML2, TRPM6, TSC22D1, TSPAN15, TUBA4A, TXK, TYROBP, UAP1, UBA7, UBD, UBE2C, UBE2L6, UBE2S, UBE3A, UBQLN2, UNC93B1, USP15, USP18, USP25, USPL1, UVRAG, VAMP5, VEGFA, VENTX, VSIG4, VSNL1, VSTM1, WARS1, WFDC5, WIPF1, WT1, XAF1, XRN1, ZFP42, ZHX2, ZNF107, ZNF608, ZNG1A
